Paper: PMC10809330
Gene lists read by software from the paper's tables and supplementary files (Rummagene). Names were converted to human gene symbols, whatever the organism studied; row order is not kept.

Column: MD-015-D3MD00415E-s001.pdf-0-Kinase_Target
Genes (28): ABL1, ACVR1B, AKT1, AKT2, ALK, AURKA, AURKB, AXL, BMPR2, BRAF, BTK, CDK19, CDK2, CDK3, CDK7, CDK9, CHEK1, COQ8A, CSF1R, DCLK1, EGFR, EPHA2, ERBB2, FGFR2, FGFR3, FLT3, MAPK3, PTK2

Column: MD-015-D3MD00415E-s001.pdf-1-GSK3B
Genes (39): CDK16, CHUK, IGF1R, IKBKB, INSR, JAK2, JAK3, KIT, MAP2K1, MAP2K2, MAP3K4, MAP3K9, MAPK10, MAPK11, MAPK14, MAPK8, MAPK9, MAPKAPK2, MARK3, MET, MKNK1, MKNK2, PAK1, PAK2, PAK4, PDGFRA, PDGFRB, PDPK1, PIM1, PIM2, PIM3, PLK1, PLK3, PLK4, PRKCE, RAF1, RET, RIOK2, STK11

Column: MD-015-D3MD00415E-s001.pdf-2-ROCK2
Genes (11): KDR, NUAK2, RPS6KA3, SRPK3, STK32C, TEK, TGFBR1, TSSK1B, TYK2, ULK2, ZAP70
